Paper: PMC9986671 (part 2 of 57)
Source: Rummagene, which extracts columns of genes from supplementary tables. Genes are given as human symbols even where the study used another organism, and not in the table's order.

Column: 41598_2023_30892_MOESM4_ESM.xlsx-GSE48350-Unnamed_23
Caption: 5. Further, analysis of kinases involved shows CDKs, MAPKs, ERK, DNAPK ATR/ATM, etc. (Supplementary **4**)  Supplementary Information 4
Genes (7): CCNE1 JUND MAPK1 RB1 RBL2 RELA XRCC5

Column: 41598_2023_30892_MOESM4_ESM.xlsx-GSE48350-Unnamed_24
Caption: 5. Further, analysis of kinases involved shows CDKs, MAPKs, ERK, DNAPK ATR/ATM, etc. (Supplementary **4**)  Supplementary Information 4
Genes (6): CCNA2 CCND1 CDKN2A MYC RBL1 RCOR1

Column: 41598_2023_30892_MOESM4_ESM.xlsx-GSE48350-Unnamed_25
Caption: 5. Further, analysis of kinases involved shows CDKs, MAPKs, ERK, DNAPK ATR/ATM, etc. (Supplementary **4**)  Supplementary Information 4
Genes (5): BRCA1 CCNE1 CDK4 CREB1 JUNB

Column: 41598_2023_30892_MOESM4_ESM.xlsx-GSE48350-Unnamed_26
Caption: 5. Further, analysis of kinases involved shows CDKs, MAPKs, ERK, DNAPK ATR/ATM, etc. (Supplementary **4**)  Supplementary Information 4
Genes (5): CDK2 HIF1A NPM1 SMAD4 TAF1

Column: 41598_2023_30892_MOESM4_ESM.xlsx-GSE48350-Unnamed_27
Caption: 5. Further, analysis of kinases involved shows CDKs, MAPKs, ERK, DNAPK ATR/ATM, etc. (Supplementary **4**)  Supplementary Information 4
Genes (5): JUND PPP1CA RB1 RBBP4 SMAD3

Column: 41598_2023_30892_MOESM4_ESM.xlsx-GSE48350-Unnamed_28
Caption: 5. Further, analysis of kinases involved shows CDKs, MAPKs, ERK, DNAPK ATR/ATM, etc. (Supplementary **4**)  Supplementary Information 4
Genes (5): CCND1 CDKN2A KAT5 MYC RBL2

Column: 41598_2023_30892_MOESM4_ESM.xlsx-GSE48350-Unnamed_29
Caption: 5. Further, analysis of kinases involved shows CDKs, MAPKs, ERK, DNAPK ATR/ATM, etc. (Supplementary **4**)  Supplementary Information 4
Genes (5): ABL1 CCNE1 JUNB MAPK1 SKP2

Column: 41598_2023_30892_MOESM4_ESM.xlsx-GSE48350-Unnamed_32
Caption: 5. Further, analysis of kinases involved shows CDKs, MAPKs, ERK, DNAPK ATR/ATM, etc. (Supplementary **4**)  Supplementary Information 4
Genes (5): ABL1 HDAC2 SMAD4 TAF1 UBTF

Column: 41598_2023_30892_MOESM4_ESM.xlsx-GSE48350-Unnamed_33
Caption: 5. Further, analysis of kinases involved shows CDKs, MAPKs, ERK, DNAPK ATR/ATM, etc. (Supplementary **4**)  Supplementary Information 4
Genes (5): CDK4 HDAC2 RB1 RBBP4 SMAD3

Column: 41598_2023_30892_MOESM4_ESM.xlsx-GSE48350-Unnamed_34
Caption: 5. Further, analysis of kinases involved shows CDKs, MAPKs, ERK, DNAPK ATR/ATM, etc. (Supplementary **4**)  Supplementary Information 4
Genes (5): CDK2 KAT5 MYC RBBP4 RBL2

Column: 41598_2023_30892_MOESM4_ESM.xlsx-GSE48350-Unnamed_35
Caption: 5. Further, analysis of kinases involved shows CDKs, MAPKs, ERK, DNAPK ATR/ATM, etc. (Supplementary **4**)  Supplementary Information 4
Genes (5): ATR JUNB MAPK1 RBBP4 SKP2

Column: 41598_2023_30892_MOESM4_ESM.xlsx-GSE140829-name
Caption: 5. Further, analysis of kinases involved shows CDKs, MAPKs, ERK, DNAPK ATR/ATM, etc. (Supplementary **4**)  Supplementary Information 4
Genes (100): ABL1 AKT1 ATM ATR AURKA AURKB BRD2 CAMK2A CAMK4 CDK1 CDK2 CDK3 CDK4 CDK5 CDK6 CDK7 CDK8 CDK9 CDKN1B CHEK1 CHEK2 CHUK CSNK1A1 CSNK1E CSNK2A1 CSNK2A2 EGFR EIF2AK2 EPHA8 EPHB3 EPHB4 ERBB2 FOXO3 FRK FYN GSK3A GSK3B HASPIN HIPK2 IKBKB IKBKE INSR JAK1 LATS1 LATS2 LYN MAP2K1 MAP3K20 MAP3K8 MAP4K4 MAPK1 MAPK10 MAPK11 MAPK12 MAPK13 MAPK14 MAPK3 MAPK7 MAPK8 MAPK9 MOK NEK2 NTRK2 PAK1 PAK2 PBK PCNA PIKFYVE PIM1 PIM2 PKMYT1 PLK1 PLK2 PLK3 PRKAA1 PRKAB1 PRKACA PRKCA PRKCB PRKCD PRKCZ PRKD1 PRKDC RAD17 RAF1 RPS6KA1 RPS6KA3 RPS6KA4 RPS6KA5 RPS6KB1 SRC STK3 TGFBR2 TGM2 TLK1 TNK2 TSSK4 VRK1 WEE1 WRNIP1

Column: 41598_2023_30892_MOESM4_ESM.xlsx-GSE140829-enrichedSubstrates
Caption: 5. Further, analysis of kinases involved shows CDKs, MAPKs, ERK, DNAPK ATR/ATM, etc. (Supplementary **4**)  Supplementary Information 4
Genes (24): ABL1 AKT1 ATF1 ATF2 ATR BRCA1 CCND1 CDK2 CEBPB CREB1 CREM ETS1 FOS H3C1 MYC NPM1 POU2F1 RB1 RELA RUNX1 SMARCA4 SPI1 TP63 YAP1

Column: 41598_2023_30892_MOESM4_ESM.xlsx-GSE140829-Unnamed_5
Caption: 5. Further, analysis of kinases involved shows CDKs, MAPKs, ERK, DNAPK ATR/ATM, etc. (Supplementary **4**)  Supplementary Information 4
Genes (37): ABL1 AKT1 ATF2 ATM BRCA1 CCNA2 CCND1 CDK1 CDK2 CEBPA CREB1 CREM CSNK2A1 CTBP1 DNMT3B ETS1 FOS GATA3 H3C1 H4C1 HDAC2 JUN JUNB MYC NPM1 RB1 RBL2 RELA SKP2 SMAD3 SMARCA4 SMARCC1 SP1 SPI1 TP73 YAP1 YY1

Column: 41598_2023_30892_MOESM4_ESM.xlsx-GSE140829-Unnamed_6
Caption: 5. Further, analysis of kinases involved shows CDKs, MAPKs, ERK, DNAPK ATR/ATM, etc. (Supplementary **4**)  Supplementary Information 4
Genes (35): ABL1 AKT1 ATF2 ATF6 ATM BRCA1 CCNA2 CCND1 CDK1 CDKN2A CEBPB CREB1 CREM CTBP1 ETS1 FOS GATA3 H3C1 HDAC2 JUN JUNB MYC NCOR1 NFE2L2 NPM1 PML POU2F1 RELA SKP2 SMAD3 SMARCB1 SPI1 TP63 TP73 YAP1

Column: 41598_2023_30892_MOESM4_ESM.xlsx-GSE140829-Unnamed_7
Caption: 5. Further, analysis of kinases involved shows CDKs, MAPKs, ERK, DNAPK ATR/ATM, etc. (Supplementary **4**)  Supplementary Information 4
Genes (35): ABL1 AKT1 ATM ATR CCNA2 CDK1 CDK2 CEBPA CEBPB CREB1 CREM CSNK2A1 FOS GATA3 H3C1 H4C1 HMGA1 JUN JUNB MECP2 MYC NCOR1 NFE2L2 PML POU2F1 RELA RUNX1 SMARCA4 SMARCC1 SP1 SPI1 TFAP2A TP63 TP73 YAP1

Column: 41598_2023_30892_MOESM4_ESM.xlsx-GSE140829-Unnamed_8
Caption: 5. Further, analysis of kinases involved shows CDKs, MAPKs, ERK, DNAPK ATR/ATM, etc. (Supplementary **4**)  Supplementary Information 4
Genes (28): ATM BRCA1 CDK1 CDK2 CDKN2A CEBPB CREB1 CREM CSNK2A1 CTBP1 EZH2 FOS H3C1 JUN JUNB JUND MYC NCOR1 NFE2L2 NPM1 PPP1CA RBL2 RUNX1 SKP2 SMARCA4 SP1 TP73 XRCC5

Column: 41598_2023_30892_MOESM4_ESM.xlsx-GSE140829-Unnamed_9
Caption: 5. Further, analysis of kinases involved shows CDKs, MAPKs, ERK, DNAPK ATR/ATM, etc. (Supplementary **4**)  Supplementary Information 4
Genes (28): ABL1 AKT1 ATM BRCA1 CCNA2 CDK2 CREB1 CREM CSNK2A1 EZH2 FOS GATA3 HDAC3 JUN JUND PML POU2F1 RBL2 RELA SMAD3 SP1 SP3 SRSF1 TP63 TP73 VDR YAP1 YY1

Column: 41598_2023_30892_MOESM4_ESM.xlsx-GSE140829-Unnamed_10
Caption: 5. Further, analysis of kinases involved shows CDKs, MAPKs, ERK, DNAPK ATR/ATM, etc. (Supplementary **4**)  Supplementary Information 4
Genes (20): ABL1 ATM ATR BRCA1 CCNA2 CDK1 CREM EZH2 FOS HMGA1 JUN JUND KAT2B NPM1 RBL2 RELA SMAD3 SP1 SRSF1 XRCC5

Column: 41598_2023_30892_MOESM4_ESM.xlsx-GSE140829-Unnamed_11
Caption: 5. Further, analysis of kinases involved shows CDKs, MAPKs, ERK, DNAPK ATR/ATM, etc. (Supplementary **4**)  Supplementary Information 4
Genes (21): ATM BRCA1 CCNA2 CDKN2A CREB1 ETS1 EZH2 FOS JUN JUND MECP2 NFE2L2 PPP1CA SMAD3 SMARCA4 SP1 SP3 TP63 TP73 YAP1 YY1

Column: 41598_2023_30892_MOESM4_ESM.xlsx-GSE140829-Unnamed_12
Caption: 5. Further, analysis of kinases involved shows CDKs, MAPKs, ERK, DNAPK ATR/ATM, etc. (Supplementary **4**)  Supplementary Information 4
Genes (21): ABL1 ATR BRCA1 CCND1 CDK1 CDK2 CDKN2A CEBPB ETS1 EZH2 FOS PML PRMT1 RELA SIN3A SMAD3 SMARCC1 SP1 SP3 TP63 TP73

Column: 41598_2023_30892_MOESM4_ESM.xlsx-GSE140829-Unnamed_13
Caption: 5. Further, analysis of kinases involved shows CDKs, MAPKs, ERK, DNAPK ATR/ATM, etc. (Supplementary **4**)  Supplementary Information 4
Genes (20): BRCA1 CCND1 CDK1 CEBPB CREB1 FOS NCOR1 NFE2L2 NPM1 RELA SIN3A SMAD3 SMARCA4 SMARCC1 SP1 SP3 TFAP2A TP73 YAP1 YY1

Column: 41598_2023_30892_MOESM4_ESM.xlsx-GSE140829-Unnamed_14
Caption: 5. Further, analysis of kinases involved shows CDKs, MAPKs, ERK, DNAPK ATR/ATM, etc. (Supplementary **4**)  Supplementary Information 4
Genes (19): CCNA2 CDK1 CDK2 CDKN2A CEBPB CREM FOS HMGA1 NCOR1 NFE2L2 NPM1 RELA SMAD3 SMARCA4 SRSF1 TFAP2A TP73 VDR YAP1

Column: 41598_2023_30892_MOESM4_ESM.xlsx-GSE140829-Unnamed_15
Caption: 5. Further, analysis of kinases involved shows CDKs, MAPKs, ERK, DNAPK ATR/ATM, etc. (Supplementary **4**)  Supplementary Information 4
Genes (19): ABL1 CCNA2 CCND1 CDK1 CDKN2A CEBPB CREB1 HMGA1 NCOR1 NPM1 RBL2 RELA RUNX1 SMARCC1 SRSF1 TFAP2A TP73 YAP1 YY1

Column: 41598_2023_30892_MOESM4_ESM.xlsx-GSE140829-Unnamed_16
Caption: 5. Further, analysis of kinases involved shows CDKs, MAPKs, ERK, DNAPK ATR/ATM, etc. (Supplementary **4**)  Supplementary Information 4
Genes (16): CCNA2 CCND1 CDKN2A CEBPB CREB1 CREM PPP1CA RBL1 RELA SIN3A SMAD3 SMARCA4 SMARCC1 SP1 VDR XRCC5

Column: 41598_2023_30892_MOESM4_ESM.xlsx-GSE140829-Unnamed_17
Caption: 5. Further, analysis of kinases involved shows CDKs, MAPKs, ERK, DNAPK ATR/ATM, etc. (Supplementary **4**)  Supplementary Information 4
Genes (19): ABL1 BRCA1 CCNA2 CDK1 CDK2 CEBPA CEBPB ETS1 HDAC2 HMGA1 NPM1 PML RB1 RBL2 SMAD3 SMARCA4 SP1 VDR XRCC5

Column: 41598_2023_30892_MOESM4_ESM.xlsx-GSE140829-Unnamed_18
Caption: 5. Further, analysis of kinases involved shows CDKs, MAPKs, ERK, DNAPK ATR/ATM, etc. (Supplementary **4**)  Supplementary Information 4
Genes (16): CCNA2 CDK2 CEBPB CREB1 ELF1 HDAC2 MYC NFE2L2 NFYA RBL2 RELA SMAD3 SMARCA4 SP1 SP3 TP73

Column: 41598_2023_30892_MOESM4_ESM.xlsx-GSE140829-Unnamed_19
Caption: 5. Further, analysis of kinases involved shows CDKs, MAPKs, ERK, DNAPK ATR/ATM, etc. (Supplementary **4**)  Supplementary Information 4
Genes (14): BRCA1 CCND1 CDK1 CDKN2A CREB1 ELF1 JUNB NCOR1 NPM1 PML RBL1 SIN3A SP1 SP3

Column: 41598_2023_30892_MOESM4_ESM.xlsx-GSE140829-Unnamed_20
Caption: 5. Further, analysis of kinases involved shows CDKs, MAPKs, ERK, DNAPK ATR/ATM, etc. (Supplementary **4**)  Supplementary Information 4
Genes (14): CCND1 CDK1 CDK2 CDKN2A CEBPA CREM GABPA NCOR1 PPP1CA RB1 RBL2 RELA SIN3A YAP1

Column: 41598_2023_30892_MOESM4_ESM.xlsx-GSE140829-Unnamed_21
Caption: 5. Further, analysis of kinases involved shows CDKs, MAPKs, ERK, DNAPK ATR/ATM, etc. (Supplementary **4**)  Supplementary Information 4
Genes (11): ABL1 CDKN2A CEBPA CEBPB CREB1 EED HMGA1 MYC NPM1 POU2F1 RELA

Column: 41598_2023_30892_MOESM4_ESM.xlsx-GSE140829-Unnamed_22
Caption: 5. Further, analysis of kinases involved shows CDKs, MAPKs, ERK, DNAPK ATR/ATM, etc. (Supplementary **4**)  Supplementary Information 4
Genes (10): ABL1 CCNA2 CDK1 CEBPB HDAC2 JUNB NPM1 PML PPP1CA RBL2

Column: 41598_2023_30892_MOESM4_ESM.xlsx-GSE140829-Unnamed_23
Caption: 5. Further, analysis of kinases involved shows CDKs, MAPKs, ERK, DNAPK ATR/ATM, etc. (Supplementary **4**)  Supplementary Information 4
Genes (10): CCNA2 CCND1 CDK1 HDAC3 JUND PML PPP1CA RB1 RBL1 SKP2

Column: 41598_2023_30892_MOESM4_ESM.xlsx-GSE140829-Unnamed_24
Caption: 5. Further, analysis of kinases involved shows CDKs, MAPKs, ERK, DNAPK ATR/ATM, etc. (Supplementary **4**)  Supplementary Information 4
Genes (9): CCND1 CEBPB EZH2 MYC NCOR1 RBBP4 RBL2 RUNX1 TFAP2A

Column: 41598_2023_30892_MOESM4_ESM.xlsx-GSE140829-Unnamed_25
Caption: 5. Further, analysis of kinases involved shows CDKs, MAPKs, ERK, DNAPK ATR/ATM, etc. (Supplementary **4**)  Supplementary Information 4
Genes (9): ATR CDKN2A H3C1 HMGA1 JUNB PML RBL1 VDR YY1

Column: 41598_2023_30892_MOESM4_ESM.xlsx-GSE140829-Unnamed_26
Caption: 5. Further, analysis of kinases involved shows CDKs, MAPKs, ERK, DNAPK ATR/ATM, etc. (Supplementary **4**)  Supplementary Information 4
Genes (9): ABL1 BRCA1 CCNA2 EZH2 HMGA1 JUND NFE2L2 SMAD3 TAF1

Column: 41598_2023_30892_MOESM4_ESM.xlsx-GSE140829-Unnamed_27
Caption: 5. Further, analysis of kinases involved shows CDKs, MAPKs, ERK, DNAPK ATR/ATM, etc. (Supplementary **4**)  Supplementary Information 4
Genes (8): CCNA2 CDK1 CREB1 NCOR1 NFE2L2 RBL2 RELA XRCC5

Column: 41598_2023_30892_MOESM4_ESM.xlsx-GSE140829-Unnamed_28
Caption: 5. Further, analysis of kinases involved shows CDKs, MAPKs, ERK, DNAPK ATR/ATM, etc. (Supplementary **4**)  Supplementary Information 4
Genes (6): BRCA1 CDKN2A CEBPB CREB1 ETS1 TAF1

Column: 41598_2023_30892_MOESM4_ESM.xlsx-GSE140829-Unnamed_29
Caption: 5. Further, analysis of kinases involved shows CDKs, MAPKs, ERK, DNAPK ATR/ATM, etc. (Supplementary **4**)  Supplementary Information 4
Genes (5): CCND1 CDK2 H3C1 NPM1 RB1

Column: 41598_2023_30892_MOESM4_ESM.xlsx-GSE140829-Unnamed_30
Caption: 5. Further, analysis of kinases involved shows CDKs, MAPKs, ERK, DNAPK ATR/ATM, etc. (Supplementary **4**)  Supplementary Information 4
Genes (6): ATM CCND1 CDK1 MYC PPP1CA SMAD3

Column: 41598_2023_30892_MOESM4_ESM.xlsx-GSE140829-Unnamed_31
Caption: 5. Further, analysis of kinases involved shows CDKs, MAPKs, ERK, DNAPK ATR/ATM, etc. (Supplementary **4**)  Supplementary Information 4
Genes (5): CCND1 HMGA1 JUNB SIN3A SMAD3

Column: 41598_2023_30892_MOESM4_ESM.xlsx-GSE140829-Unnamed_32
Caption: 5. Further, analysis of kinases involved shows CDKs, MAPKs, ERK, DNAPK ATR/ATM, etc. (Supplementary **4**)  Supplementary Information 4
Genes (5): CCNA2 CEBPA HMGA1 JUND RBL2

Column: 41598_2023_30892_MOESM4_ESM.xlsx-GSE140829-Unnamed_39
Caption: 5. Further, analysis of kinases involved shows CDKs, MAPKs, ERK, DNAPK ATR/ATM, etc. (Supplementary **4**)  Supplementary Information 4
Genes (5): ABL1 CEBPA CEBPB JUND SMAD3

Column: 41598_2023_30892_MOESM4_ESM.xlsx-GSE140829-Unnamed_40
Caption: 5. Further, analysis of kinases involved shows CDKs, MAPKs, ERK, DNAPK ATR/ATM, etc. (Supplementary **4**)  Supplementary Information 4
Genes (5): ABL1 CDK2 CEBPB HDAC2 RBL2

Column: 41598_2023_30892_MOESM3_ESM.xlsx-GSE5281-simpleName
Caption: infection (Fig. 1a and Supplementary 1). Pathway Analysis of upregulated genes showed AGE-RAGE and p5**3**  Supplementary Information 3
Genes (50): AR ATF2 ATF3 BCLAF1 BHLHE40 BRCA1 CEBPB CHD1 CREB1 E2F1 E2F6 EGR1 ELF1 ERG FLI1 GABPA GATA1 MAX MYC NFE2L2 NFYA NFYB NR2C2 NRF1 PBX3 PML PPARG RCOR1 REST RFX5 RUNX1 SALL4 SIN3A SIX5 SMAD4 SP2 SPI1 STAT3 TAF1 TCF3 TCF7L2 TRIM28 UBTF USF1 USF2 YY1 ZBTB33 ZBTB7A ZMIZ1 ZNF384

Column: 41598_2023_30892_MOESM3_ESM.xlsx-GSE5281-enrichedTargets
Caption: infection (Fig. 1a and Supplementary 1). Pathway Analysis of upregulated genes showed AGE-RAGE and p5**3**  Supplementary Information 3
Genes (29): ATF1 ATF2 ATP5F1C CHIC1 CYFIP1 FHOD3 GMFB GMFG GPATCH2 GPATCH4 HEMK2 ITSN1 JRK MPG NUP107 OXNAD1 POP7 PTPDC1 RB1 RPL3 SCOC SLC46A3 SOX1 TDRKH TES TESK2 TFRC VPS29 WIPF2

Column: 41598_2023_30892_MOESM3_ESM.xlsx-GSE5281-Unnamed_7
Caption: infection (Fig. 1a and Supplementary 1). Pathway Analysis of upregulated genes showed AGE-RAGE and p5**3**  Supplementary Information 3
Genes (32): ALKBH7 ARPC5L ATF2 CCNT1 CHIC1 CISD2 CPNE8 DCAF5 EHMT1 F11R GMFG GPATCH3 HNRNPU ITSN1 MAML1 MYLK NUP107 POP4 POP5 POP7 PPP4R2 PTPDC1 RPL32 SLC35B4 SLC4A1AP SOX9 TFRC TMEM97 TSEN54 VPS29 ZC3H12C ZMYND8

Column: 41598_2023_30892_MOESM3_ESM.xlsx-GSE5281-Unnamed_8
Caption: infection (Fig. 1a and Supplementary 1). Pathway Analysis of upregulated genes showed AGE-RAGE and p5**3**  Supplementary Information 3
Genes (34): ALCAM ALKBH4 ATP5F1C CMAS ENO1 GCC2 GMFB GPBP1 HNRNPU HS6ST2 ITSN1 JRK KIAA1586 MAPKBP1 MEF2A NUP107 NUP188 PAQR8 PGAP1 POP4 PREX2 PTPDC1 PWWP2B SCAMP5 SLC4A1AP SPI1 TACO1 TBK1 TES TFRC TPGS1 TXNDC12 UXS1 ZFYVE26

Column: 41598_2023_30892_MOESM3_ESM.xlsx-GSE5281-Unnamed_9
Caption: infection (Fig. 1a and Supplementary 1). Pathway Analysis of upregulated genes showed AGE-RAGE and p5**3**  Supplementary Information 3
Genes (42): ACTB ALKBH3 ALKBH4 ARL6IP1 ARPC5L BBX CAPNS1 DCAF8 DNTTIP1 EHMT1 ENO2 EPHA7 F11R GHITM GIMAP1 HES6 ICAM5 IKZF2 ITSN1 MEF2A NUDT4 NUP107 POP4 POP7 PREX2 PRKAB1 PSMD4 PSMD5 PTPDC1 PWP1 RETREG2 RPL31 RPL6 SMC6 TAFA2 TBK1 TESK2 TFRC TMEM97 TRIO TXNDC15 ZSCAN31

Column: 41598_2023_30892_MOESM3_ESM.xlsx-GSE5281-Unnamed_10
Caption: infection (Fig. 1a and Supplementary 1). Pathway Analysis of upregulated genes showed AGE-RAGE and p5**3**  Supplementary Information 3
Genes (39): ALKBH1 ALKBH3 ALKBH7 AP1S2 CAPNS1 DCAF5 EHMT2 ELK1 ELK3 ENDOG F11R GHITM GJA1 GPBP1 GTSE1 HES6 KIAA1586 KLHL34 LIPA MAML1 MTHFD1 NARS1 NUDT6 PABIR1 PIP4K2B PPP4R2 PSMD7 PTPDC1 PWWP2A RETREG2 RETREG3 RFX1 TESK2 TFRC TSEN54 UNC5B WDR89 ZFYVE26 ZMYND8

Column: 41598_2023_30892_MOESM3_ESM.xlsx-GSE5281-Unnamed_11
Caption: infection (Fig. 1a and Supplementary 1). Pathway Analysis of upregulated genes showed AGE-RAGE and p5**3**  Supplementary Information 3
Genes (43): AKT2 AKT3 ALKBH1 ALKBH7 AP1S1 ARPC5L ATP5F1C BBX CMC2 COTL1 CSNK2A1 DDIT3 EIF4ENIF1 EPRS1 FAM110C FGFR1OP2 GPATCH2 GPBP1 IER2 IKZF1 KAT5 LAMP1 LIPA LIPE LURAP1L NCKAP5 NUB1 PHB2 PKNOX1 POP4 PRKAR1A PSMD1 PSMD7 PSMD9 PTPDC1 PWWP2A RETREG3 SCAMP5 SCO2 SYNGAP1 TPGS1 TSEN54 WDHD1

Column: 41598_2023_30892_MOESM3_ESM.xlsx-GSE5281-Unnamed_12
Caption: infection (Fig. 1a and Supplementary 1). Pathway Analysis of upregulated genes showed AGE-RAGE and p5**3**  Supplementary Information 3
Genes (46): ABHD13 ACSL3 AKT2 ALKBH1 ANKS1B ATG3 ATP5F1C DIP2A DMAC2 DPYSL5 EARS2 EHMT1 F11R FGFR1OP2 FNBP1 GLS GPBP1 LIPE MTERF1 ORAI3 PKNOX1 PSMD4 PSMD6 PTPDC1 PWWP2A RAVER2 RBFOX1 RETREG2 RPL6 RUFY2 SAMD12 SETMAR SLBP SLC35A5 SMARCAD1 SMC3 SMC5 STMN1 TBK1 TRIM28 TSEN54 UBASH3B XYLB ZFYVE26 ZFYVE27 ZMIZ2

Column: 41598_2023_30892_MOESM3_ESM.xlsx-GSE5281-Unnamed_13
Caption: infection (Fig. 1a and Supplementary 1). Pathway Analysis of upregulated genes showed AGE-RAGE and p5**3**  Supplementary Information 3
Genes (43): ABT1 ALKBH1 ALKBH3 ATG3 CUBN DCAF6 DDIT4 DNTTIP1 ELK1 FGFR1OP2 GABARAPL1 GAPVD1 GPATCH3 GPATCH4 GPBP1 HPCAL1 ICAM1 IER3 JUNB LAMP1 MAP3K8 MED1 MPRIP MTERF1 NAMPT NPRL2 ORAI1 PPP4R4 PRKAB2 PSMD7 RETREG2 RFX1 RNF114 RRP9 SAP30BP SLC4A2 STMN1 SYNGAP1 UNC50 WLS XYLB ZNF12 ZNF18

Column: 41598_2023_30892_MOESM3_ESM.xlsx-GSE5281-Unnamed_14
Caption: infection (Fig. 1a and Supplementary 1). Pathway Analysis of upregulated genes showed AGE-RAGE and p5**3**  Supplementary Information 3
Genes (42): ALKBH4 ATF3 ATG3 CCNL1 DCAF6 DHX57 EML4 ENDOG FAM53B FGFR1OP2 GABARAPL2 GAPVD1 GNPAT GPBP1 GTSE1 HERC1 MPRIP MTERF1 NFU1 NLRX1 NPRL3 PADI2 PKNOX2 PRKAB1 PRKACB PSMD8 PSME3 PWWP2A RBFOX1 RBFOX2 RFX2 RNASE4 SAP30BP STARD4 SUPT20H SYNGAP1 TBK1 TMEM97 TSPYL2 TSTD2 WDHD1 ZC3H12C

Column: 41598_2023_30892_MOESM3_ESM.xlsx-GSE5281-Unnamed_15
Caption: infection (Fig. 1a and Supplementary 1). Pathway Analysis of upregulated genes showed AGE-RAGE and p5**3**  Supplementary Information 3
Genes (43): ALKBH3 ARL6IP6 ATG3 ATP6V1G1 BBX CHID1 CSPP1 DDIT3 DNTTIP2 ECH1 FNBP1 GAPVD1 IL6R LURAP1L MBNL1 MPRIP MTMR1 OPTN PKNOX1 PRKACB PSMD8 RBFOX1 RC3H2 RFX1 RPL6 SAR1A SCAMP3 SCAMP5 SCO1 SCO2 SESN3 SFRP1 SLC12A6 SLC35A5 SUPT20H SYNGAP1 TEX22 TFG TSPYL1 TSTD1 TSTD2 ZFP36 ZNF18

Column: 41598_2023_30892_MOESM3_ESM.xlsx-GSE5281-Unnamed_16
Caption: infection (Fig. 1a and Supplementary 1). Pathway Analysis of upregulated genes showed AGE-RAGE and p5**3**  Supplementary Information 3
Genes (47): AKT2 AKT3 AP1S2 BAZ2B BBX CAPNS1 CLNS1A CNST DDIT4 ELK4 EML6 ENDOG FNBP1 GPBP1 GSTK1 H2AC6 HELB KCTD12 MBNL2 MEF2C MTHFD1 MTMR4 NAMPT NGDN ORAI3 PRKAB1 PRKAB2 PSMD1 PSMD5 PWWP2A RBFOX1 REV1 RPL7 SAP30BP SEC62 SEPHS2 SF1 SND1 TSPYL1 TSTD2 TYW5 UNC5B VPS33A XYLB ZC3HAV1 ZNF10 ZNF18

Column: 41598_2023_30892_MOESM3_ESM.xlsx-GSE5281-Unnamed_17
Caption: infection (Fig. 1a and Supplementary 1). Pathway Analysis of upregulated genes showed AGE-RAGE and p5**3**  Supplementary Information 3
Genes (45): AKT2 ATF6 ATG3 BRD3OS CACNA2D1 CACNA2D2 CAPN1 CAST CDIP1 DAPK1 DDIT3 DDIT4 EWSR1 FGFR1OP2 FNBP1 GSTK1 HLCS HPCAL1 JTB LSM12 LUC7L MRPS18A MTHFD1 MTMR2 NAMPT NGDN NSMCE2 OPTN PELO PKNOX1 PRKAB1 PSMD7 PWWP2A RELCH RFX2 SAP30BP SIL1 SND1 TBPL1 TSTD2 UNC50 WDR91 ZC3HAV1 ZNF12 ZNF25

Column: 41598_2023_30892_MOESM3_ESM.xlsx-GSE5281-Unnamed_18
Caption: infection (Fig. 1a and Supplementary 1). Pathway Analysis of upregulated genes showed AGE-RAGE and p5**3**  Supplementary Information 3
Genes (46): ABT1 ALG3 ANKH AP1S2 BCR CACNA2D3 CEP85L CREB3L2 CREBBP CYP1B1 DDIT4 DICER1 EWSR1 FGFR1OP2 FNBP1 GIGYF2 GJA1 GPBP1 IDNK MED1 MEF2A MTERF1 MTHFD1 ORAI3 PIP4K2B PKNOX1 PRKAB1 PRKAR1B PWWP2A RBFOX2 RC3H2 RNASE4 RNF216 RPL22 SAP30BP SETMAR SLBP SOX12 TMEM126A UNC5D WDR74 WDR75 XYLB ZNF16 ZNF274 ZNF277

Column: 41598_2023_30892_MOESM3_ESM.xlsx-GSE5281-Unnamed_19
Caption: infection (Fig. 1a and Supplementary 1). Pathway Analysis of upregulated genes showed AGE-RAGE and p5**3**  Supplementary Information 3
Genes (47): ATG14 ATG3 CDCA5 CLNS1A COG3 DAPK1 DDIT4 DIP2B EID2 EPB41L2 FAR1 FGFR1OP2 FZD1 GFUS GTPBP1 HPCAL4 IER2 ILF3 LUC7L MRPL16 NAMPT PKNOX1 PRKAB2 PRKCI PSMD7 RAB2A RABL3 RC3H2 RETSAT SCAMP1 SCAMP3 SCO1 SCO2 SOX12 STARD4 TEX30 TFR2 TIPARP TMEM126A TSTD2 TTYH2 TXNIP UNC50 UNC5C WDR74 ZNF16 ZNF281

Column: 41598_2023_30892_MOESM3_ESM.xlsx-GSE5281-Unnamed_20
Caption: infection (Fig. 1a and Supplementary 1). Pathway Analysis of upregulated genes showed AGE-RAGE and p5**3**  Supplementary Information 3
Genes (51): ACOT7 ACSL1 AKIP1 ARID5B B3GALNT1 CCDC169-SOHLH2 CDCA5 CHID1 CNBD1 DDIT3 DDIT4 DDX18 DNTTIP1 EIF2AK1 EML2 EML4 ERP29 EWSR1 GABARAPL2 GTSE1 HUS1 IER3 KNSTRN LUC7L MED1 MRPL18 MTMR9 NGDN NR2F6 ORAI1 PIM1 PKNOX1 PRKAB1 PRKAB2 PRKAR1A PRKCE PSME3 RABL3 RDH10 RFX4 SAR1A SCAMP3 SCO1 SF1 TSTD2 TXNIP UNC5D UQCRC2 ZC2HC1A ZNF10 ZNF274

Column: 41598_2023_30892_MOESM3_ESM.xlsx-GSE5281-Unnamed_21
Caption: infection (Fig. 1a and Supplementary 1). Pathway Analysis of upregulated genes showed AGE-RAGE and p5**3**  Supplementary Information 3
Genes (50): ARMC1 ATF6 ATG10 CLNS1A CLOCK COPS7B DAAM1 DDIT3 DDIT4 DDX18 DUS4L EGR1 EIF5 EML4 GABARAPL2 JTB JUNB MTHFD1 NCAPG NGDN NPRL3 ORAI2 ORAI3 PIP5K1B PPIG PSME3 RC3H2 RETSAT RFX1 RFX2 RPL22 SAP30BP SAR1A SCO1 SLBP TMEM126A TMEM126B TRIM24 TSPYL1 TSTD2 TXNIP UNC50 WDR74 WDR75 WDR82 WSB2 YME1L1 ZBTB8A ZC3HAV1 ZNF32

Column: 41598_2023_30892_MOESM3_ESM.xlsx-GSE5281-Unnamed_22
Caption: infection (Fig. 1a and Supplementary 1). Pathway Analysis of upregulated genes showed AGE-RAGE and p5**3**  Supplementary Information 3
Genes (46): AASDH ABCB8 ATF6 ATP6V0D1 COPS7A DDIT3 DNAAF1 DNTTIP2 EML6 FAM111A FAR2 GPR161 IER2 JUN KPNA4 LZTFL1 MPPE1 MRPL14 MTMR4 ORAI1 PADI2 PIH1D1 PRKCI RABL3 RABL6 RC3H2 RFX1 RFX2 SAR1A SCAF11 SCO2 SF1 SHMT2 SND1 SPARCL1 STARD4 TARS3 TBL2 TIPARP TMEM126B TTC21A UNC50 UQCRC1 VPS36 YME1L1 ZFYVE21

Column: 41598_2023_30892_MOESM3_ESM.xlsx-GSE5281-Unnamed_23
Caption: infection (Fig. 1a and Supplementary 1). Pathway Analysis of upregulated genes showed AGE-RAGE and p5**3**  Supplementary Information 3
Genes (48): AAAS AASDH ACOT7 AGFG1 ARMC9 CDIP1 CDK5RAP3 CYP2E1 DDIT3 DDIT4 EXD3 FAR2 GLCE IFT80 IQGAP3 JAG1 KCTD2 KNSTRN MPPE1 MRPL12 MRPL18 MTHFD1 NOLC1 NPRL2 NR2F6 ORAI2 ORAI3 PARD3 PKIA PRKAR1A PRKCB PRKCI PSME3 RABL3 RFX1 RNASE4 SAR1A SF1 SKAP2 SLBP SLC35H1 SLC5A3 STRN URI1 VOPP1 ZC3HAV1 ZFYVE21 ZNF23

Column: 41598_2023_30892_MOESM3_ESM.xlsx-GSE5281-Unnamed_24
Caption: infection (Fig. 1a and Supplementary 1). Pathway Analysis of upregulated genes showed AGE-RAGE and p5**3**  Supplementary Information 3
Genes (43): AASDH ABCB9 ATF6 ATRIP DDIT3 DDIT4 DDX10 DNAAF2 EARS2 HECW2 HPCAL4 JTB KCNC3 KLHL12 MED6 MRPL13 MRPL17 MRPL19 MTMR3 NAPEPLD NEBL NPRL2 OAZ1 PLBD2 PPFIBP1 PRKCE RABL6 RFX1 SAR1A SCAMP1 SCAMP2 SEC63 SHMT2 TARS3 TMEM126A TP53 UNC50 UNC5B VPS28 WDR74 WDR81 WSB1 ZC3HAV1

Column: 41598_2023_30892_MOESM3_ESM.xlsx-GSE5281-Unnamed_25
Caption: infection (Fig. 1a and Supplementary 1). Pathway Analysis of upregulated genes showed AGE-RAGE and p5**3**  Supplementary Information 3
Genes (48): AASDH AKIP1 ANAPC13 ANK2 ARF4 CDIP1 CHID1 COPS7A CSNK2A1 DDIT4 DNTTIP2 EXD3 FAXDC2 FOXF1 GABARAP HEXIM1 JRKL KNSTRN LETMD1 MAP1S MPPE1 MRPL13 MTHFD2L MTMR6 MTMR9 NPRL2 NPRL3 ORAI2 PADI1 PAQR8 PARPBP PRPSAP2 PRR11 PRR13 RABL3 REV1 RFX5 RPL24 SCAMP2 SCRIB SF1 SHMT2 SND1 SNX13 TXNIP UBA52 WDR62 ZNF277

Column: 41598_2023_30892_MOESM3_ESM.xlsx-GSE5281-Unnamed_26
Caption: infection (Fig. 1a and Supplementary 1). Pathway Analysis of upregulated genes showed AGE-RAGE and p5**3**  Supplementary Information 3
Genes (43): ABCB8 ANAPC13 ANK3 ATF7 ATRIP CDCA5 CSTF3 DDIT4 DDX17 DUSP1 DYNC1LI1 FZD7 GABARAP IFT80 JTB MTHFD1 MTMR2 MTMR3 NAA60 NPRL3 OBI1 ORAI1 PIGP PLD3 PRKAB1 PRKCE PRPF38B RBCK1 RNF216 RPL22 SEH1L SF1 SHB SOX12 TEX22 TMEM126A TMEM126B TPD52 UQCRC1 ZBTB8A ZNF16 ZNF23 ZNF25

Column: 41598_2023_30892_MOESM3_ESM.xlsx-GSE5281-Unnamed_27
Caption: infection (Fig. 1a and Supplementary 1). Pathway Analysis of upregulated genes showed AGE-RAGE and p5**3**  Supplementary Information 3
Genes (45): AGAP1 AGAP2 ATG12 ATG5 ATP5PF BTC CAVIN2 CDC42SE1 CDIP1 CLNS1A DDX11 EPHA7 ERP29 FAR1 GANC HEXIM1 HSPH1 IFT140 MACF1 MAP1S MED12 MPPE1 MRPL14 MRPL15 MRPL16 MRPS18C MTMR9 NEDD4L NPRL3 ORAI3 PDGFB PLBD2 PRKAG1 PRR11 RABL3 RNF216 SAR1A SCRIB SF1 TEX22 TIPARP URI1 XRCC2 ZNF23 ZNF25

Column: 41598_2023_30892_MOESM3_ESM.xlsx-GSE5281-Unnamed_28
Caption: infection (Fig. 1a and Supplementary 1). Pathway Analysis of upregulated genes showed AGE-RAGE and p5**3**  Supplementary Information 3
Genes (47): AARS2 AGAP1 AGAP3 ATF6 ATF7 BAZ2B BLOC1S1 BLTP3A BTF3L4 COPS7A CTC1 CYB5R1 DDIT3 EIF1 EIF1AX EWSR1 GSTO1 GTPBP4 HEXIM1 HLCS IQGAP3 MRPL15 MRPL17 MRPL18 MRPL34 MYO5A PADI2 PANX1 PDGFB PDGFC PPA2 PRPF38B PRR13 RC3H2 RFX2 RPL22 RRAGC SKAP2 SLBP TARS3 TBPL1 TPRG1L TXNIP UQCRC2 ZC3HAV1 ZNF25 ZNHIT2

Column: 41598_2023_30892_MOESM3_ESM.xlsx-GSE5281-Unnamed_29
Caption: infection (Fig. 1a and Supplementary 1). Pathway Analysis of upregulated genes showed AGE-RAGE and p5**3**  Supplementary Information 3
Genes (47): AASDH AGAP2 AMZ2 ATF7 ATG5 CDCA5 CGGBP1 CIAO1 COPS7A CREBBP CUL2 DDIT3 DDIT4 DPH3 FAR1 GATA2 HLCS JUN MED14 MED7 MLLT11 MRPL12 MRPL13 MRPL19 MTHFD1 MTMR9 NLRX1 PLBD2 PRPF38A PSME3 RDH10 RFX4 SCRIB SF1 SFMBT2 SLC5A3 TEX10 THY1 TMEM126B TRMT112 VPS26A VPS26B WDR75 ZNF23 ZNF26 ZNF32 ZNHIT3

Column: 41598_2023_30892_MOESM3_ESM.xlsx-GSE5281-Unnamed_30
Caption: infection (Fig. 1a and Supplementary 1). Pathway Analysis of upregulated genes showed AGE-RAGE and p5**3**  Supplementary Information 3
Genes (47): AASDH ADAMTS17 AGAP3 ARPP19 ATF7 ATG5 B3GALNT2 BAZ2B BIN3 CIAO1 DDIT4 DHX35 DLX1 DVL2 EPB41L1 GIGYF2 JUP MED13 MRPL14 MRPL18 MTERF4 MYNN OAZ2 PIP5K1B PLA2G5 PLBD2 PMM2 PRKAB1 PRKCE PRPF38B PRPSAP2 PUM1 RDH10 RFX5 RPL24 RUFY3 SF1 SOX12 TARS1 TBPL1 TDP2 TEX14 TIPARP TUBA1C UQCRC2 ZNF23 ZNF26

Column: 41598_2023_30892_MOESM3_ESM.xlsx-GSE5281-Unnamed_31
Caption: infection (Fig. 1a and Supplementary 1). Pathway Analysis of upregulated genes showed AGE-RAGE and p5**3**  Supplementary Information 3
Genes (48): ATF7 ATG5 ATG7 ATP6V1C1 BAZ2B BLOC1S6 CDIP1 CIAO1 COPS7A CUTA EBF1 EIF2AK1 EPB41L5 GABARAP GRIN2A GRPEL1 GSTM3 HEXIM1 HLCS ID2 KNSTRN LARP7 MMP15 MRPL11 MRPL18 MRPL27 MTMR4 NCAPH2 OBI1 PARD3 PCBP1 PPARGC1B PRDX5 PRPF38A SAR1A SCO1 SFN SKAP2 SLBP SLC5A3 SMPD1 TDP1 TMEM126B TMEM80 TOR1AIP2 TUBA1B YME1L1 ZNF26

Column: 41598_2023_30892_MOESM3_ESM.xlsx-GSE5281-Unnamed_32
Caption: infection (Fig. 1a and Supplementary 1). Pathway Analysis of upregulated genes showed AGE-RAGE and p5**3**  Supplementary Information 3
Genes (50): ABCB8 ACTR3B AGPS ANAPC13 ARID5B ARPP19 ARSK ATF6 ATF7 ATG5 BAZ2B CHST11 CIAO1 DYNC2LI1 EML3 ENOPH1 EWSR1 EXD3 EXOC6B FAM111A FDFT1 GNS HLCS IDI1 JAG1 KLHL12 LARP7 LRRC37A3 LYN MRPL12 MRPL18 MRPL24 MRPL40 MTERF2 MTERF4 MYO6 NCAPH2 PRKAR2A PRPSAP2 PSMF1 RAD18 RDH10 RNF213 SF1 STRN SUCLG2 TMEM126B TPRG1L ZC3HAV1 ZSCAN21

Column: 41598_2023_30892_MOESM3_ESM.xlsx-GSE5281-Unnamed_33
Caption: infection (Fig. 1a and Supplementary 1). Pathway Analysis of upregulated genes showed AGE-RAGE and p5**3**  Supplementary Information 3
Genes (51): ADA ARF4 ASF1A ATG5 ATG7 ATRIP BTBD10 CEP72 CLNS1A COPS7A CTSA CYB5R1 DYNC2LI1 EIF2AK2 EIF4EBP2 EML4 ENY2 FLI1 FUCA2 GABARAP HACE1 HSPH1 LY9 LYN MRPL11 MRPL21 MTERF4 MYNN NPRL2 PBX2 PCBP2 PCMTD1 PIP5K1B PLCG1 PLK4 PPFIBP1 PRKCQ PRPSAP2 PSMF1 RNF216 RUNX3 SDHAF1 SF1 SH3BGRL3 SLBP TBCEL TIPARP UNC50 VPS25 ZNF23 ZNF25

Column: 41598_2023_30892_MOESM3_ESM.xlsx-GSE5281-Unnamed_34
Caption: infection (Fig. 1a and Supplementary 1). Pathway Analysis of upregulated genes showed AGE-RAGE and p5**3**  Supplementary Information 3
Genes (47): ABCB8 AK3 AMZ2 APPL1 ARF1 ATG5 ATRIP CDCA5 CDK19 CGGBP1 CHST11 CLPP CTC1 DUSP5 EIF1 EIF2AK1 EPB41L2 ERI3 ERLIN2 FDFT1 FN1 GALNT17 HEXIM1 IRAG1 JUP LAS1L LONRF1 LRPAP1 MAGOHB MRPL15 MRPL30 MTMR4 PAFAH1B3 PARPBP PPARGC1B PRDX3 PRPF38A RDH10 RET RHBDL3 TEX264 TMEM126A TPRG1L YME1L1 ZNF148 ZNF34 ZNF398

Column: 41598_2023_30892_MOESM3_ESM.xlsx-GSE5281-Unnamed_35
Caption: infection (Fig. 1a and Supplementary 1). Pathway Analysis of upregulated genes showed AGE-RAGE and p5**3**  Supplementary Information 3
Genes (46): AMZ2 ATG5 BTBD10 CCZ1B CDC42SE1 CLIC4 CSTF1 DDIT4 DUSP1 EIF5A2 FLI1 GIGYF2 GTF2IRD2 JTB JUP KIAA0319L MRPL12 MRPL30 MTMR4 MYCN NR2F2 PHB1 PMM2 PPARGC1B PROSER3 PRPF38B PTPMT1 RAPGEF3 RETSAT RREB1 SAR1A SDC4 SFXN3 SFXN4 SFXN5 SNX4 SS18 SYNRG TBL3 TBPL1 TEX22 UBE2F UGT8 ZBTB7A ZNF251 ZNF260

Column: 41598_2023_30892_MOESM3_ESM.xlsx-GSE5281-Unnamed_36
Caption: infection (Fig. 1a and Supplementary 1). Pathway Analysis of upregulated genes showed AGE-RAGE and p5**3**  Supplementary Information 3
Genes (49): ACHE ADAMTS15 ADPRM ANAPC13 ATIC B3GALNT2 BBIP1 CADM3 CS DHFR DUSP5 DZIP3 FAM120AOS FUCA2 GABARAP GPR26 GRPEL1 HEXIM1 JUN LAS1L MCMBP MOV10 MRPL12 MTERF4 NCAPH2 NDFIP1 NDRG1 NETO2 NMT1 OBI1 PAFAH1B2 PBX2 PKIB PRPF38B RDH10 RDH13 RPL29 RPLP0 SCN8A SPHK1 SRCAP SURF6 TMEM126A TTYH2 UBE2J1 VPS26A VTI1B YARS1 ZNHIT3
